Source: Rummagene, which extracts columns of genes from supplementary tables. Genes are given as human symbols even where the study used another organism, and not in the table's order.

Genes (2041): SF3B5, SEC31A, SH3GL1, YY1, PUM3, BCAS2, TUBB2A, MYH10, MYO1B, TRIOBP, SNW1, SP1, SNX18, YWHAH, PLD3, KIF20A, NDC1, ODR4, PFKM, GNB1, POLR2H, PIN1, DDX25, STRN3, CAMK2D, KIF23, RFC3, SVIL, PSMA7, CLPP, POLR2G, CARHSP1, AHCY, HTRA1, ESYT2, ADAM9, TBCA, SRSF2, ARF4, CDK2AP1, RPS28, INF2, LRRC8C, AMPD3, TMED9, CDC37, NT5C2, PSMD13, LETM1, TTN, IQGAP1, ANXA6, NASP, ANP32A, MATR3, TALDO1, POLR2B, COPB1, ZC3H15, NIPBL, HMGA1, DNAJB11, GAR1, DRG1, PACS1, CISD2, MACF1, CDK1, SNRPA, PPP4R2, CCT6A, DYNLL2, NONO, HNRNPH2, CPD, SLC9A1, RBM27, PRDX5, DARS1, NAPA, SRRM2, MCM3, PHGDH, PSPC1, NCLN, ELOC, VPS53, SNRNP70, SF3B4, GOLPH3, EEF2, SNX3, ARHGAP22, TMOD3, NDUFAB1, IRF2BPL, EFHD2, RPL7A, DDX17, UBE2V1, FLII, MFAP1, ANAPC1, SAP18, BRMS1L, PGD, YARS1, DCTN2, SDCBP, DAZAP1, RPS19, TRIAP1, PSMD3, ATAD3A, CEP170, RAP1A, DR1, PSMB3, PAFAH1B2, HNRNPDL, KPNA6, AKR1A1, MACROH2A1, NUP62, LAMB1, DDX47, ATP6V1E1, HARS1, LCP1, FBLL1, EDC4, WDR82, SRPRB, SEC23IP, PALS1, CAPG, ERH, PDLIM7, PSAT1, PITPNB, TSC22D2, MPP1, PJA2, DNAJB1, SMARCB1, NDRG1, CDC42, DCAF7, HNRNPL, PALLD, GTPBP4, TIMM23, MAGOH, ANLN, RRAGC, RGPD1, CNOT1, EXOSC6, SF3B3, POLE3, STXBP3, ASAP2, SIGMAR1, LGALS1, RAB7A, CELF2, CSRP1, SCYL2, RBM17, EIF2S3, EIF3C, VIM, LGALS3, MYO1E, PUS7, CTSD, CRIPT, DDX27, LMAN2, PCK2, RIGI, PGRMC1, ALCAM, POLR2D, KRT8, AP1M1, CARS1, NCK1, CCDC43, DNAJC6, FLNB, ATP2A2, PDK3, PPP1CA, DDX19A, SON, UPF1, CAPZA2, CS, CNN3, SNX12, ARHGEF40, UFM1, SRSF5, PGLS, TLN1, ATXN10, BMS1, EIF1, IDH2, TRIM28, BUD31, HNRNPA0, SRP14, FKBP3, LIN7C, NOP2, RAD21, ETFA, CPNE8, PTRH2, SCP2, CHERP, CSNK1A1, NUP153, HK1, PSIP1, PRKAR2A, NFU1, TIMM10, MESD, JUP, NNT, RPL27A, RPL21, ARHGEF2, NAA10, HAUS3, DHX15, ACADVL, ALDH2, TIMM44, SMARCA2, NOC2L, PSMC3, NFKB2, RPL38, STT3A, PSME3IP1, GJA1, MTREX, TIAL1, DYNC1I2, SERPINB6, CTNNBL1, OAT, SUPT6H, UBAP2L, PCBP2, CHCHD3, RPS13, PTBP2, TKT, PSMD1, NENF, BCR, KIF4A, PSMC2, TMPO, ATP1A2, EEA1, SIN3A, RPS26, PSMD6, MTA2, ACSL3, BUB3, PPP2R1A, PSME2, SOAT1, MYBBP1A, FN1, WARS1, SEC63, NES, SNRPA1, TBL1XR1, FAM76B, TPT1, IDH3B, RBM25, SCRIB, VCL, TRA2B, STAT1, ECPAS, ADNP, CELF1, CLASP1, TXNRD1, SLC2A1, RAB27A, RPL37A, MYG1, ITGB1, PTGS1, POLR2C, RCN1, SUZ12, RBM5, FAM3C, ADRM1, KPNA3, S100A6, PDLIM5, EIF3F, GSTM3, RRP9, IMPDH2, HSPA6, GAPDH, MDH2, MPC2, GCAT, TNPO3, CCT4, NAA50, HSPB8, PLAA, AGO2, HSPA9, MBNL2, ARHGEF7, ATIC, LSM12, SPTBN1, C11orf68, ACTB, EZR, CUL2, GDI2, RAB12, RAB5B, ME2, ECE1, ZNF384, TWF2, NEDD4, PARK7, YLPM1, SAR1B, TTC13, MCM2, H2AZ2, ZPR1, MTSS1, UBA3, STAM, MAP2K4, ATPAF2, MTDH, SUGT1, EIF3H, NDUFA5, NDUFA13, RPS18, TXNIP, IK, EEF1D, RBBP4, SMARCA4, DCAF1, COPB2, PDCD5, POLR2I, PRPSAP1, RPL18, ITGA3, COX6A1, IMMT, PSMD12, RPS6, RFC2, DNAJC10, XRN2, GPI, SS18, TECR, ACSL4, GNG12, SPAG7, BAG2, MRE11, RPL11, HNRNPA1, TSLIG3B, DLG1, EIF4B, OSTF1, FAM120A, HSP90AB1, ARL6IP1, AP2B1, USP10, CTNNA1, BASP1, SAP130, SNX5, ARPIN, HSP90B1, YWHAQ, RPS4X, COL18A1, RPS16, LSM4, SHROOM4, ARGLU1, CIAO1, TUBG1, PRPF40A, PAFAH1B1, SNRPG, ARF3, CCT6B, PDLIM2, NSF, PTGFRN, STRAP, HELLS, KIFBP, MYH9, MROH5, PAPOLA, LSG1, RPS15A, AIMP1, NFYA, DOCK7, HGS, GIGYF2, GPD2, SNRPD1, STIM2, KDM1A, MEMO1, EXOSC8, RBM8A, CCT8, DDX6, HMGA2, ASPH, PSMA3, BOP1, SF3A1, PSMD5, USP47, EXOSC9, RAB35, HSPA4L, CSTF2, PYGB, SCAMP1, CDC23, CAPZA1, PSMB4, GSN, SCAF8, ITGAV, DAB2, APRT, MPHOSPH10, ARCN1, NDUFS3, CSTF3, NOP56, MAP1B, RAI14, KDM3A, HDDC2, SMCHD1, TRMT2A, PAK1, CDK6, RPL13, SETD3, TPM1, FMNL3, SRP68, NSFL1C, CCT7, RPS11, COQ9, SRP54, NXF1, DENR, YAP1, LUC7L2, RPS9, DYNC1LI2, UBAP2, SPCS2, MMP14, CDK17, PLEKHH3, MANF, SUCLG1, DNAJC11, RPS10, DCAF8, CLPX, ST13, SLC25A4, CAP1, QDPR, PIK3C2A, IGF2BP2, ADK, RIF1, SGTA, RPL32, PRPF8, PDIA5, SF3A3, GPS1, SLC25A11, PDCD6, RPL27, EFR3A, ARHGDIA, LAMTOR3, COX7C, TXNL4A, TAOK1, PLS3, UBQLN1, GMDS, NAA15, DCTN1, NFIB, MAP2K1, YWHAZ, ARL8A, VDAC2, PFDN5, ATP2B1, MARK3, HECTD1, CP, NUCB1, IDE, BANF1, EIF4E, ATP5F1A, WDR26, CLTC, THOP1, SNRPB, CPNE1, OAS3, TCP1, FH, STIP1, RCN2, ACTA1, SMARCD1, NUTF2, USP39, BNIP3L, ZNRD2, VPS45, RAP1B, AK2, FLNC, MAPK1, LTBP3, ADAR, ATXN2L, RANGAP1, CBX5, PPP6R3, NFIA, CKAP5, KIF15, USP15, SNRNP40, GRB2, FKBP11, PLK1, SCAMP2, CUL4A, FAM91A1, UTP20, CHP1, CNNM4, GSK3B, DDAH1, ACACA, SMC1A, SMOX, DDX23, PGRMC2, INIP, PSMD8, NDUFS1, TFRC, HMGB2, AIFM1, PTBP1, SRC, AQR, PRKACA, CYC1, CLTB, CNP, CHD8, TRIP13, NELFA, RNF11, RBX1, CCAR1, ATP6V1C1, COPG1, PA2G4, PPP2R2A, LIMS1, COLGALT1, SRSF10, HSPA4, CNOT9, LIG3, THRAP3, APEX1, MTMR10, S100A10, ANXA3, EIF3J, PCCA, STAG2, LONP1, KDM2A, DHX36, ITGA6, ATP1A1, NACA, EDF1, RPS3A, UACA, RSU1, RPS12, UBL7, IGF1R, HNRNPC, ACLY, GOT1, SRPK1, SCFD1, RPL9, ECHS1, MOB4, RPN1, SAE1, PLOD3, ABLIM1, YTHDF3, H1-5, PPP1R10, RAB14, ZFR, RBPJ, RPS20, PNPT1, ERP44, NOMO2, EIF4A3, WDR6, VRK1, ETHE1, AKR1B15, EIF3K, LRP1, MCM4, VBP1, ACP1, SCAF1, FXR1, NCKAP1, QRICH1, UBR2, CDH1, PPM1G, GALK1, SF1, CAMK1, SNRPB2, MYL6, PRDX3, CDC40, TES, GNG2, PSMC4, DEK, U2SURP, SLC25A13, VPS4A, DKC1, H2BC18, PURA, CNOT12, PUS1, GYS1, PFDN2, PGK1, COPS7A, SPART, HSPD1, FUBP1, RPS23, EXOSC7, RPRD1B, PSMA6, AP3D1, IGF2BP1, NSUN2, ANP32E, PAF1, TXNDC5, SLC4A1AP, COPS3, CSDE1, MRPS9, EIF4H, TTLL12, BRD4, DBN1, HNRNPUL1, UQCRC2, NUP160, WDR5, ARPC5, TOMM70, PYGO2, RPF2, USO1, AGRN, GATAD2A, ACO1, PPP1CB, DNM2, POLDIP3, MRPL43, CORO1C, HDGFL2, RPN2, WDR75, CTSW, PLOD1, PPP2R1B, ZNF706, SNRPD2, HSPA8, FAF2, TXNL1, PRP4K, TMED5, LUC7L3, ITGB4, PSMC1, PMPCB, UGGT1, GABPA, GLYR1, RPL18A, ADGRL2, LRRC47, NHERF1, CMAS, PRPF3, RTCB, LMNB1, CDK11B, DDOST, VPS35, SF3B2, MDH1, AFAP1, HUWE1, VWA5A, TOMM34, RBFOX2, PPP2CB, GMPR2, FARP1, POLR2E, MRPL19, CAND1, TXNDC12, EIF4A2, ENY2, PUM2, SRSF11, PSMG3, CLIC1, CTNNB1, COL4A1, ILF2, PTPN23, WDR1, CD44, PLPBP, NUDC, RPL7, ZC3H4, ALYREF, RPP25L, MNAT1, CALR, STK3, ANAPC4, LMAN1, INTS7, SEC23A, LRPPRC, ATAD1, PTK7, COPS2, SRSF7, SERPINB7, ARHGAP1, UBR4, CARM1, RTF1, ATP5PO, RSF1, NVL, SLC25A24, SWAP70, ITPR3, RALB, IDI1, CDC73, ARL8B, SHTN1, MCM5, G6PD, SLC12A2, USP7, PXN, ANKRD17, MSI2, SPCS3, SLC25A3, SMC6, HS2ST1, RPL24, BAIAP2, PSMD14, DAP3, PACSIN2, STRN, ETFB, GOT2, ACADS, SDHB, GTF2I, RAB11FIP1, FAR1, TUBA4A, RPS27, RHEB, MYO1C, TCERG1, SARNP, MAPRE1, DDB1, YWHAE, HDAC1, EEF1A1, CNBP, GNA11, FLOT1, SEC62, GPC1, STXBP1, NUP43, TUBB4B, ACTR3, GLIPR2, CALD1, IPO4, RHOA, RPS2, UBE2D3, NDUFA12, RPL35A, RPL35, DNAJA1, PLXNB2, HLA-B, PSMB1, TMEM43, GORASP2, RFC4, PCNA, PAWR, CHMP2B, HSD17B10, MSH2, ALDOA, EHD1, CAPN2, CACYBP, NUB1, MT1F, PBK, SEH1L, GOLGA4, HINT1, DDX3X, GNL2, NRAS, TMEM263, RFC5, RPS24, ATL3, HNRNPU, RPS27L, NT5E, UBE2L3, OLA1, RPL36A, KRI1, ACAA2, PITPNA, METAP2, KPNA2, UTRN, SYMPK, TRA2A, SHMT1, EMC3, YES1, PSMD11, RPL3, CORO1B, TUBA1C, ADSS2, PCNP, PRKAR2B, HDAC3, NUP205, CCT5, BRCC3, GATAD2B, CAB39, LPGAT1, ANXA7, HNRNPR, TFIP11, NUDCD1, ATP5F1B, CCAR2, PI4K2A, DPF2, U2AF2, YTHDF2, UCHL3, DNAJC8, YBX1, KMT2B, UBTF, ARPC3, PCMT1, CFL1, RNF213, HADH, FUS, GTF2B, USP5, OSBPL9, TBL2, GSR, BAZ1A, LAMP1, PPP3CA, CHD4, ARHGEF1, SNX2, EEF1B2, PLEC, RPS27A, BZW2, RPS29, SUPT5H, PTMA, EEF1G, PRRC2C, MTHFD1, FAAH, EIF5A, SET, TSLIG3A, UGDH, PDIA3, EIF5, BLMH, CPB1, MAP3K20, CTTN, ESF1, DDX49, BYSL, SPTLC2, CAPRIN1, SRSF9, MAP4, CNOT3, DBNL, OTUB1, PRPSAP2, ARF5, NUDT21, EIF5B, CHAMP1, CTSB, COPS5, IARS1, NCBP1, ANXA2, CMPK1, ANXA11, DDX18, CREBBP, DDI2, CAT, COMMD9, EPS8, PPP4C, TCEA1, SNU13, RPL17, DAP, RAB21, PICALM, MRPL12, TARS1, STK39, CLTA, RBMS1, CENPV, UBA2, RDH13, PEBP1, XPNPEP1, ACSL5, RAB1B, CAMK2G, ALDH3A1, STOM, DNAJC7, DIS3, PSMA5, RELA, WASF1, HEATR1, LPP, RALA, PMPCA, FSCN1, AGFG1, EMC7, TUBB6, GTF2F1, PDHA1, MAP2, PKP2, RPL8, RPL37, G3BP1, MTHFD1L, UFD1, NUDCD3, KRR1, RRAS2, NPEPPS, LMNA, AP1B1, PPIL1, PTGES3, DNM1L, OPA1, TRIP12, UCHL5, CSE1L, PURB, CBX3, RPL23, COG4, RTRAF, CSRP2, GLS, NFAT5, AFG3L2, ANXA1, ENO3, PBRM1, TMED10, HDAC2, ELP1, IPO9, SUCLG2, RHOG, RPLP2, UBXN7, RBM10, USP14, CUL5, PPIG, RPRD2, EPHA2, VCPIP1, DLST, CTBP1, ADD3, PYCR2, RUVBL1, WDFY1, ZC3H18, THUMPD1, RNF2, TINAGL1, DDX5, PLOD2, PDS5A, TOMM22, PPIF, YWHAG, EXOSC1, AP2A2, SMC4, MRPL15, EXOC2, PHF6, PUM1, PUF60, RAB31, TPD52, ADH5, MTPN, KTN1, SNRPD3, RPS14, BRD3, CPSF3, LIG1, EIF3B, PRPF4, UBA6, ACIN1, CRLF3, XPO1, UBA52, PITRM1, AP1S1, SMARCAD1, FAF1, ACTR1B, PRKCSH, INTS4, MTAP, TMED7, FDPS, WBP2, PARVA, SNX1, P3H1, CTPS1, TUBB, CPSF6, FERMT2, SLK, MCM7, AP3B1, PSME3, VAMP3, CKAP4, RO60, RBMX, GAK, TOP2B, EIF4G2, PDS5B, GRWD1, MRPL4, DRC9, PSMA4, ARPC5L, GNL1, TPM4, AHSA1, ILK, DUS3L, PHB2, TMEM214, RCL1, RAB6A, GOLGA7, SRM, PTGR3, RBM14, HSPE1, RPL36, CLIC4, TWF1, CTBP2, NPLOC4, SACM1L, RBM22, NAP1L1, VPS29, HDLBP, DNAJC5, ABCF2, GBF1, EXOSC3, EIF4A1, SEC13, SART3, REXO2, TOMM40, GBP3, DUT, PTPA, NUP98, RPL12, SERBP1, PWP2, RBBP7, RPL39, EWSR1, CYCS, PRXL2A, SART1, RPS25, UBE4B, SDHA, LAMC1, HMGB1, PDAP1, DDX1, GSTP1, CALU, NUDT12, RPL34, SMU1, HSP90AA1, NUP155, KARS1, MTCL2, RCC2, PRPF38A, EIF6, RAB18, H3C1, CLIP1, RNPS1, RPL4, IPO5, PQBP1, MOB1B, METAP1, ARHGAP17, HNRNPF, SF3B1, NFS1, PFKL, AHCYL1, CDX1, NFIC, EIF2S2, DHCR24, HMGCS1, MT1E, KRT16, SHMT2, NAA35, SMARCE1, UBE2N, FARSB, PAICS, COPS6, DHX9, LAMTOR5, NAP1L4, DST, ATXN2, PYM1, RPL22, STX4, NUP93, ELAVL1, MAK16, CTNND1, RAD50, LYPLA2, AFDN, POLD2, JAK1, PFKP, ALDH9A1, NMT1, MSN, LTA4H, MED23, RPL31, SEC24C, ERLIN2, FAM107B, MLEC, SUB1, PGM1, HYOU1, RPS3, GFPT1, RPL19, GNG5, G3BP2, CNN2, RARS1, API5, WDR3, RHOT1, SRSF1, APIP, INTS3, CD2AP, HNRNPD, ACADL, NME2, SERPINH1, PREP, PHB1, SSR4, SNRNP200, CBFB, CFL2, GTF2F2, GTPBP1, PDCD6IP, UBE2C, UMPS, PRKRA, MAT2A, SRI, WDR70, CDK2, SF3B6, SERPINB5, NDUFV2, GMPS, CRKL, LAMB4, MAP4K5, CRK, NUMA1, CAPZB, CSNK2A2, ACBD3, SRSF6, SMAD3, SMARCC1, CAD, CYRIB, RPL5, GCC1, PDHX, GLUD1, YWHAB, NDUFS2, CHTOP, CUL4B, SBDS, MSH6, RPS17, UBA1, NUCKS1, RNF126, NAT10, ECHDC3, NLE1, S100A4, AIMP2, VPS26A, TIMM8A, PARP1, TBL3, SSB, FKBP4, DDX39A, EHD4, ZBED6, SAFB, KHDRBS1, PSMC6, WASHC2C, WDR74, PLRG1, PRKAA1, ATP5F1C, DPYSL2, ARF6, CRIP1, EMC1, PEAK1, MTA1, DNAJB4, CAVIN1, CTR9, HSPH1, INTS13, PPP1R12A, NPTN, RAB11B, LARP1, PLCB3, H2AC18, EXOC4, FLOT2, GLRX5, PRPS1, VAMP8, VIRMA, TPR, WDR33, PRPF38B, NOP10, RPL13A, RTN3, FASN, BZW1, ARL6IP5, LUC7L, POLR1A, PSMB2, ADD1, MPRIP, RACK1, PKP3, CNDP2, OGA, HK2, CUX1, CNTNAP5, OXCT1, MVP, NFRKB, TSN, VARS1, APBB2, SCAMP3, BTF3, EIF1B, ZC3H13, NISCH, SMARCD2, GLRX3, THOC7, UQCRC1, TMED2, AARS1, CCDC47, MRTO4, RBM15, PPP2R5D, SEPHS1, PRKAG1, IDH3G, ATP6V0D1, SEC23B, PPME1, WDR11, TUFM, VASP, CDK9, ARPC2, H3-3A, PSMB8, NOC4L, LBR, NUP85, NUCLEOLIN, RBM39, NUP54, SAMM50, ABCB11, CUL1, ACTR2, FAM114A2, SUN2, SSR1, MIX23, LDHA, CDC42BPB, ALAD, LEO1, BPNT1, DSG2, RAB1A, RPS8, COPS4, EMC8, NUFIP2, EIF3A, TMCO1, BAG6, PSMA2, HMGB3, VAT1, ZMPSTE24, GLG1, SKP1, CD151, PGAM5, DSP, SHC1, ZNF638, SUMO2, RNPEP, CHORDC1, SRP72, EPN2, TIMM9, ATP5MK, CA13, FKBP1A, PDIA4, UTP14A, ALDOC, CGNL1, RBM12, CANX, RPA1, ACAD9, KAT8, NOL11, AP2A1, FHL2, TOP1, RPS15, OGT, ENO1, TNS3, ADAM17, ETF1, NANS, CLASP2, NUDCD2, QKI, POLR2A, TUBB8, PPP4R3A, GID8, PPIB, RPL23A, H1-0, ITPA, PAPSS1, CYB5A, UBR5, ANXA5, HNRNPH1, PFDN6, ATP6V1A, ZCCHC8, TUBA1A, RPSA, ABCB7, TBL1Y, NSMCE2, TIPRL, ARPC1B, EIF3E, EPRS1, LARS1, LAMTOR1, FUBP3, ATP5PD, PDIA6, FBXO2, KHSRP, CYFIP1, SMARCC2, PCBP1, AKAP9, SSR3, ETFDH, NAMPT, SMARCA5, COX5A, HNRNPAB, LRRC59, MTX1, SMNDC1, PRDX1, UBE2K, ERGIC1, MCFD2, MIA2, CBX1, TAF6, GART, PRMT5, PPP5C, POLDIP2, EIF3I, RBM26, HADHB, DAG1, ARIH1, VDAC3, FRG1, IMP3, CSK, PALM2AKAP2, KIF2A, HYPK, ELMO2, XDH, SNTB2, SEC61A1, TJP2, VAPA, BAX, SKIC8, PRKCI, HMOX2, PPID, TP53BP1, GFM2, RPL28, PFN1, ABCE1, TGM2, RPL10A, MARCKSL1, EIF2S1, CCT2, ARL1, OGDH, EIF3D, TEAD1, SEC11A, EED, IDH3A, RPL14, HEXIM1, PRDX6, PKM, EPS15L1, TTC1, NME1, FLNA, PRDX2, HCFC1, TPI1, STX12, NPEPL1, ACTL6A, RAN, CSNK2B, BRD2, DDX42, ACO2, TM9SF2, LASP1, DCTN4, PPIA, ELOB, CYB5R3, RAB10, MYO6, POR, DRAP1, CDC5L, RPL15, MCU, NUP37, SLC44A1, EIF1AX, DPP3, PRDX4, EML2, RRP7A, SLC25A12, HNRNPLL, PDHB, RPS6KA1, SAR1A, HNRNPA3, SRPRA, SORBS1, POU2F1, SNRPE, FBL, DNAJA3, EXOSC4, BCAP31, DYNLT1, RANBP1, RPLP0, NUP188, P4HA2, PRPF6, PSMC5, ANP32B, CNPY2, PSMA1, MYEF2, EBNA1BP2, KIF5B, CLINT1, KLC1, NFKB1, SENP3, TBL1X, NOP58, ACAT2, ATP6V1B2, RBBP6, AP2M1, CPSF1, SNX9, SUCLA2, CXADR, DHRS1, IDH1, VAPB, ACTN1, PPP2CA, CPSF2, PABPC4, RANBP2, WNK1, PARN, STMN1, OXSR1, HIBADH, YME1L1, PSMB7, RRM1, IRF2BP2, CCT3, MAP1LC3B, PYCR1, LIMA1, CCDC182, UBE2M, NARS1, ABCF1, RRBP1, MAP2K3, PHF5A, HNRNPH3, MYOF, FHOD1, RDX, RDH11, UBE3A, UBE2Z, LRRFIP2, TNPO2, NEDD8, KPNA4, GRPEL1, TRPS1, SOWAHC, RAP1GDS1, SND1, IPO7, MED1, DESI2, AK3, NUDT11, DIDO1, PLA2G4A, PTPN6, AP1G1, CTDP1, ABI1, BAG3, H4C1, HPCAL1, CUL3, WDR43, PSMD7, RAB2A, BRIX1, PGM2, CTCF, LYAR, MYL12B, NCAPG, ATP6V1G1, HSPA5, GRN, TRRAP, EHMT1, CAPN1, METTL1, HSPG2, CCNA2, EXOSC10, KIF2C, AMPD2, TPD52L2, PSMB5, COX6B1, GNB2, PNN, KPNB1, NUP50, GRSF1, VCP, MCM6, STUB1, SLC25A5, NIPSNAP1, ALDH18A1, RAB8A, EPS15, P4HA1, EMC2, CHMP4B, SF3A2, GANAB, ITGB5, EIF3M, TM9SF3, PRRC2A, SMC3, PAK2, RPS7, DDX21, FEN1, PPP1R8, PRKAR1A, TAX1BP3, TMX3, U2AF1, ENO2, M6PR, FAU, PRPF31, PTPN11, RAVER1, HADHA, RAC1, PPA1, NELFB, RCC1, SMC2, PSME1, PKN2, CPNE3, STK24, SSRP1, DSTN, EEF1AKMT1, GNAI2, TARDBP, DHX30, UHRF1, BOLA3, AGPS, MRPL47, TBC1D1, MTX2, GET3, NUDT9, ANXA4, AAAS, PSMB6, ARPC4, GNE, S100A11, RAD23B, HP1BP3, INTS6, DCPS, HDGF, NIBAN2, ACTN4, PPIH, SRRM1, VDAC1, FIP1L1, MOV10, SNRPC, EIF3G, ZNF207, C10orf67, CDV3, ERP29, TIMM13, P4HB, UBE2I, POLD1, SFPQ, EPB41L2, RPL10, ATAD2, WDR12, PSMD2, COX17, FXR2, DDX46, DLAT, SAMHD1, CRNKL1, SOD2, NPM1, RPS5, LSM2, RCOR1, H1-4, ZFP36L2, NDUFV1, MTA3, DRG2, TRIM33, EFTUD2, TRNT1, TJP1, RBM42, NIP7, TNPO1, ZNF326, COPZ1, LAP3, COPA, MTCH2, DNAJA2, PRKCD, DYNLL1, MRGBP, PABPC1, FKBP2, PABPN1, SGPL1, SUPT16H, DNMT1, CSNK2A1, GLOD4, COL4A6, AIP, NUP35, BMI1, HNRNPK, ATP13A1, DDX24, GLO1, PCYOX1, NAE1, USP9X, DDX39B, GFPT2, HAT1, RANBP9, CASP3, RAE1, TOP2A, TUBB3, RAP2B, PRPF19, LSM6, RPL26, GEMIN5, TRAP1, GSPT1, TAGLN2, RPL6, CAPNS1, ERO1A, SFN, PSMD9, DYNC1H1, EIF4G1, SEC22B, NRDC, ESYT1, SUMO1, HNRNPUL2, DYNC1LI1, BCLAF1, HNRNPM, ACOT7, PGAM1, ATL2, PRMT1, PCYT1A, SYNCRIP, NDUFA8, LAMA5, LARP4, HNRNPA2B1, XPO7, AKR1B1, EIF3L, TUBA1B, TPP2, GCN1, SNX6, DCUN1D1, DLD, TRIP11, SLC25A1, RTN4, SFSWAP, ILF3, RUVBL2, SPTAN1, AHNAK, MICALL1, GNAS, PTBP3, DNAJC2, GIPC1, FIS1, EIF2A, ARID1A, ZC3H14, RNF20, ATP1B1, STOML2, USP4, RPL30, GCSH, PDCD11, PSMD4, GFM1, CPOX, SRRT
Column: 41467_2025_57767_MOESM5_ESM.xlsx-Replicate_3-Gene_names

Genes (878): SDHB, VDAC1, PDLIM5, MYO1C, ATP1B1, IMP3, FBL, DAZAP1, RAC1, CYP51A1, PTPRK, GNAS, AKR1B1, PSMD12, SYNCRIP, RPL24, SRPRB, RPL28, MAGOH, ME2, PSMA4, CYFIP1, CSE1L, CYRIB, BAZ1B, PRPF6, HNRNPC, TUBB2A, GART, DDX46, RPS17, DLAT, TUBA1A, RPS12, SH3GL1, ILF2, BZW1, LRRC8C, FKBP1A, LAMC1, TMPO, TOP1, ATAD3A, TOMM40, RAB18, UBE2M, MAPRE1, CS, PDIA6, MPRIP, DDX39A, SMC1A, SYMPK, SMARCA5, GAPDH, S100A4, FXR1, GMPS, IDH2, TOMM70, IMMT, SMC3, HNRNPD, SFN, VDAC2, DDX18, LRRFIP1, PTGS2, PKP3, RAB11B, USP39, IPO9, TJP1, SUPT6H, CAND1, MAP4, TFRC, EWSR1, HSPA5, PABPN1, CAD, RPS15, HSD17B10, VAPA, CCT2, H1-0, RPS28, RPS20, NUP98, HNRNPA2B1, RAP2B, BMS1, NMT1, RPS25, SUB1, RPL27, RPL13A, HSD17B4, EPRS1, MTREX, PRDX1, MRTO4, LIMA1, OPA1, SLC25A13, PDCD11, HMGB1, SEC61A1, HRNR, ATP5F1C, SMC2, CLPP, SNRNP70, ZC3H15, CSNK2A1, SUPT16H, EIF4E, DYNC1H1, PPP2CA, ARPC5L, POLR2A, USP14, HLA-A, YWHAE, ILF3, SMC4, SNX2, PSMD3, ACTB, CNOT1, HSPG2, RAB2A, ANXA11, GPD2, RPL32, CTPS1, CALR, HADHB, ACTN1, UBA1, PPIA, RPL23, RAB1B, TMED9, RPS10, AFG3L2, HADHA, RPL35, SEC61B, DDB1, RPL18A, UGDH, RPL31, YWHAG, RPL38, EIF5A, ACOT7, COPA, RAB14, RBMX, KPNB1, NUP205, NIPSNAP1, CTTN, GPC1, CAMK2D, MRPL15, PDHA1, PYCR1, NNT, CFL2, CCT6A, RBBP4, PLOD2, CCT8, LAMB1, CLIC1, API5, ANXA6, SAR1A, ELAVL1, RARS1, RPS3, NOP2, SNRPA1, SLC25A12, MAK16, GFM1, MAP1B, LAMA5, PFN1, MTA2, ATAD2, RANGAP1, NOP56, DRG1, ST13, SLC12A2, NME2, CSNK1A1, DARS1, ERO1A, PPP1CA, ANXA7, SACM1L, ATP5F1B, SRRM2, KARS1, HSP90B1, ACTR2, TMEM214, SSBP1, TPR, SMARCD1, HP1BP3, GCN1, EMC2, SRP72, DDX21, MTHFD1L, PGAM1, POR, RRBP1, PSMD11, GSN, NOP58, PURA, ANXA2, PRPF8, SMARCA4, LGALS1, RPS3A, SEC63, DDX27, DYNLL1, RALY, NUP160, MYL12B, GNAI2, MYEF2, PKM, MAP2K1, RPS8, MCM3, PLA2G4A, PICALM, NUDT21, SCRIB, FLNB, HSPA4L, RPL23A, ENO2, CCT4, RAI14, PSMC3, HDLBP, HNRNPA3, KRT2, LGALS3, PRP4K, OGT, RPS18, ANKFY1, NAP1L1, BZW2, UBAP2L, ITGB1, EIF3F, EIF3E, MSN, FAF2, LRRC59, KPNA2, ANXA1, RHOA, AP2A2, RCC2, RPL5, DNAJA1, NIBAN2, FLNA, SHMT2, ATP5PO, RPS6, RPS4X, BTF3, IMP4, HSPE1, CAP1, NOP10, JUP, PRPF3, PCNA, MYOF, PSMB5, ARPC4, TKT, HNRNPAB, DDX56, KATNA1, EMC1, SNRPD1, TCIRG1, LRPPRC, ALDH2, TLN1, RPL27A, CCT7, RPS23, KRT9, LSM2, AHCY, SLC25A24, PUM1, ACO2, GNB1, LMNA, RPS27L, PDS5A, P4HB, RAB1A, PA2G4, NUP35, DDX5, AP2S1, POLR2B, EIF3B, SND1, P4HA1, FAU, FAM120A, EIF5B, CHTOP, CUL4B, SNRPB, HSP90AA1, U2AF2, PLEC, HNRNPUL2, DNAJB11, PABPC1, RRS1, KPNA3, HSPA8, RPS7, ARL8B, GLS, TAGLN2, MACROH2A1, H1-5, UBE2K, IDH3G, KRT5, H4C1, EIF2S3, ATAD1, EIF3A, PES1, PSMA2, ALYREF, PSMD7, CNN3, UBE2I, NOL10, EEF1D, RPL12, FAR1, SLC25A5, GANAB, SRSF1, SLC25A4, PABPC4, HDAC2, POLR2E, DDX3X, OGDH, TPI1, HNRNPR, ENO1, EIF2S1, FASN, DKC1, SNU13, GLUD1, PSMA6, SRRT, CTNNA1, ACADL, TCP1, H2AZ2, TMED10, LDHA, CANX, ITGB4, MCM7, NCLN, NDRG1, HSPA9, COPS2, ENO3, PLEKHH3, MTDH, AARS1, RBBP7, S100A11, FDPS, HNRNPL, RPN2, UBA2, KHSRP, RPS24, CDC5L, SF3B6, PITRM1, CFL1, PSMD6, PRXL2A, STIP1, TRIM28, EEF1A1, HK2, SCAMP3, AFDN, WDR43, DLG1, SAP18, GTPBP4, PIP5K1A, AP1G1, PSMB7, RFC5, RPS19, NUP155, PPID, TRA2B, HNRNPU, KRT1, PLS3, YBX1, PFKL, RPS27A, PCBP1, SLC25A3, CTNNBL1, PRPF31, ETF1, DIMT1, IDH3A, RPS21, CTNND1, ALDOC, RUVBL2, PSMD2, GOT1, EEF1G, ARF4, SLC2A1, U2SURP, RTCB, RPL34, EIF1AX, HNRNPK, YWHAZ, DHX9, KRT10, NARS1, HNRNPF, ABCE1, RPF1, GFPT1, HNRNPA1, PHB1, SERBP1, PLXNB2, MTCH2, RPL21, PPIL1, CUL1, COPG1, ITGA6, FKBP4, NIP7, DST, ITGAV, GLG1, ACTR3, SRPRA, MDH2, RPL7A, CLTC, ALDOA, PSMC6, HNRNPM, SRSF6, FARSB, GNB2, VIM, ANXA3, FLNC, RPLP2, HARS1, TOP2A, RPL30, STRAP, CAPG, SUCLG1, AIMP1, ATP2A2, RPL15, RBPJ, RAN, NACA, YME1L1, PGK1, IDH3B, MYO5A, CSDE1, RPS15A, AP2M1, ALCAM, PSMC4, PCBP2, CCT3, RHOG, CYCS, RPLP0, RACK1, ADGRL2, CCT5, PTGFRN, ARL3, IFITM3, HSPH1, NAA15, CPSF6, PSMA5, SF3A3, PGD, TPM3, SRSF7, MCM6, MYL6, BUB3, PALM2AKAP2, RBM25, RPL19, RPL22, DDX39B, HSP90AB1, NAT10, ANXA4, MAT2A, WDR1, LMNB1, MCM5, ECE1, RPL36A, NDUFS3, PSMC1, IDE, SRSF3, DDX17, TIAL1, PWP2, H1-4, RAP1B, SRP14, QDPR, AHNAK, EIF3M, YWHAH, ABCB1, NDUFS1, PPIB, CLIC4, NEDD4, YWHAB, CUL3, SF3A1, XRN2, DLD, ACLY, VDAC3, RRP12, RRAS2, CNOT12, TNPO1, DHRS1, HNRNPH1, RPL35A, CSNK2B, EHD4, ARPC5, CNN2, RPS27, TUFM, NCAPG, PRMT1, ITGA3, OTUB1, HIC2, RCL1, EBNA1BP2, NUCLEOLIN, PTP4A2, IQGAP1, CHD4, SNRNP200, EPHA2, CKAP5, RPS2, RBM39, DLST, RPSA, ECPAS, RPS5, NAA50, PSMB3, ALDH18A1, EFTUD2, ARF6, PDIA4, ATIC, FUS, SRP54, GCAT, FN1, USO1, ERH, STT3A, SET, OAT, MYBBP1A, SNRPG, UQCRC2, CBX3, AP1S1, SF3B3, PPP1R12A, SEC22B, RPS13, RPN1, DDX23, PSMA1, CASP3, VPS35, SEC31A, RPS29, VARS1, HSPA4, GPI, MYH9, EIF4G1, IGF2BP2, ADSS2, SOX2, RUVBL1, NDUFV1, IPO7, TARS1, FTSJ3, FKBP11, CAPZB, NRAS, RPL10, ACTN4, PUM3, DNM1L, RPL8, RPL13, ESYT2, GOT2, DDX6, HSPD1, PSMC2, RPS11, SDHA, EIF3D, PSMB4, RPS9, SEC23B, EIF3L, PARP1, GTPBP1, RPL11, KRT14, NONO, PPFIBP1, HSPBP1, RPL36, CCDC47, PRPF40A, DSP, HELLS, KRT8, PHGDH, PSMA7, HNRNPA0, MATR3, G3BP1, KATNAL2, EEF2, EIF2S2, OLA1, EIF4A3, PCK2, HK1, COPB1, TRIOBP, AP2A1, SPTAN1, MCM4, SERPINH1, RBM28, CDC42, RTN3, NPM1, ARCN1, NPEPPS, PSMB1, CDK1, RPA1, PDIA3, OXCT1, AP2B1, RPL14, LAMTOR1, ARF3, RPL26, IPO5, SUPT5H, ARPC2, SPTBN1, UQCRC1, NSUN2, YWHAQ, RPL39, TARDBP, FKBP3, ANXA5, CPNE3, ALB, ATP6V1A, ATP1A1, RPS16, TPT1, SRP68, PDCD6IP, CELF1, DDX47, RPL18, SNRNP40, ARHGDIA, NME1, SNRPD2, GTF2I, STAT1, HDGF, KRT6A, NSF, PHB2, CLPTM1, PSMD13, RPL7, VAMP3, CTNNB1, ATP2B1, DBN1, PLRG1, VCL, SPECC1, ACSL3, PLOD3, CNNM4, S100A10, RPL17, HYOU1, PDS5B, AIFM1, MCM2, RPL4, FSCN1, AFAP1, RPL6, ARHGEF1, DDX19A, DDOST, AK2, IMPDH2, NUP93, PSMC5, SF3B1, MTAP, PPP2R1A, RPF2, PLCB3, RPS26, ACTR1A, EIF3C, ARPC1B, TALDO1, RDX, DDX54, KIF5B, DNM2, CAPRIN1, LARS1, XPO1, SCFD1, PSMD1, LNPEP, PTRH2, RBM14, SGPL1, CORO1C, TPM1, VCP, RAB6A, RPL10A, LONP1, TRAP1, UGGT1, MDH1, TXNL1, HEATR1, LRP1, ATP5F1A, CARS1, UBE2N, EIF4G2, COLGALT1, PTBP1, HCFC1, TUBB4B, EIF3K, DHX15, TUBB, TPP2, EPB41L2, KTN1, PDHB, RPL37A, TSG101, COPB2, PRPF19, HLA-B, EIF4A1, SRI, EIF4B, TUBA4A, SFPQ, H3C1, MYH10, FUBP1, DCTN1, ABCF2, TUBA1B, RPL3, PUF60, VAT1, EHD1, EIF3H, UTP20, PRDX5, PRDX6, ELOC, HNRNPLL, SF1, RAB7A, ATP5PB, GDI2, FUBP3, EIF3I, ETFA, RPS14, PAICS, TSN, RPL9
Column: 41467_2025_57767_MOESM13_ESM.xlsx-Figure_4b-Figure_4b_Proteins_with_enrichment_ratios_above_3_and_p-values_below_0_05_in_both_comparisons_were_designated_as_enriched_proteins

Genes (14): COL18A1, LGALS1, FUS, ITGB1, CPD, LNPEP, LGALS3, ERBB2, ITGA6, EWSR1, DDR2, GPC1, ARPC5L, TFRC
Column: 41467_2025_57767_MOESM13_ESM.xlsx-Figure_6f-Figure_6f_Enrichment_ratios_of_HER2-proximal_proteins_identified_by_TyroID

Genes (763): YWHAZ, EPRS1, PSMA2, AP2M1, ARPC2, ARPC4, UBE2M, RPL23A, ACTN4, EIF4G1, TAGLN, ARCN1, PPID, FUS, PACSIN2, FLNA, CUL3, GPI, LMNB1, ABCE1, AP1G1, STIP1, PDLIM5, HBA1, EIF4G2, DKC1, PKM, HMGB2, HARS1, PTBP3, CORO1B, SBDS, TXNL1, LASP1, FLOT1, G6PD, RPL38, UBA6, PRDX4, NAP1L1, UGDH, LARS1, STAT3, FKBP1A, U2AF2, TRAP1, OXCT1, GPD2, ACO1, PSMB5, RPS15, U2SURP, EIF3B, CASP3, CFL2, TOP2A, DERA, RASA1, HDHD2, RPN1, P4HB, SRPRA, AP1S1, HSPA8, FHOD1, IDE, ACSL4, SCAMP3, YWHAE, HNRNPD, GMPPB, RPL12, PYGB, PICALM, NPM1, RHEB, PSMA1, VPS35, CSE1L, HSPD1, EEF1G, HCFC1, CSNK1A1, PSMD2, RPL24, RPL7A, PLP1, ARL1, RAB8A, DYNC1H1, PSMC5, NOP56, TAGLN2, RPL32, TCP1, OGDH, MCM4, PLA2G4A, RPL28, BAZ1B, CYRIB, PSMA7, SMC3, SERPINB5, SRSF5, RPL5, ASNS, SLC25A24, PTPA, HNRNPR, LRRC59, RAB21, CLTC, CCT3, HSPG2, MCM7, CDK1, RPS24, DPYSL2, FKBP4, DDX23, CKAP4, TKT, TNPO3, SRSF2, BAG3, EIF4A3, PDHB, SAR1B, USP14, SLC25A13, SSRP1, VARS1, UBA1, ASPH, FXR1, SEC23A, MTHFD1L, NUP93, NMT1, FLNB, MDH1, HNRNPH1, XPO1, EFTUD2, CAD, EWSR1, SH3GLB1, ARFIP1, SEC24C, ARF6, HSD17B10, PLCB3, RPL4, SAMM50, TOP2B, RAB14, ATP6V1A, TF, IQGAP1, TPT1, SMARCA4, PSMD12, EIF4A1, ENO2, DDX6, CCT6A, P4HA1, PAPSS1, COL14A1, PRMT1, SLC25A12, MOV10, NNT, COPG1, DNM1L, UQCRC1, AP3B1, C3, EIF2A, EZR, SEC63, EIF3E, AP1B1, CTSD, RPL36, PES1, FSCN1, COPS2, AHNAK, MPO, VDAC2, STOM, NUP155, TECR, RPS10, ARHGEF1, SRRM2, CCT8, SNRPA1, COL6A3, MACROH2A1, RANGAP1, MCM6, TARDBP, CUL1, PCBP1, JUP, HYOU1, XPO5, MYO1C, EIF3H, MAPK3, ARF5, KARS1, PPIL1, ALDOA, CAP1, EEF2, MYO1B, IMPDH2, STXBP1, MYH9, SUPT5H, NDUFS1, RPS25, LMNA, FLII, PLOD1, FH, COPB1, TM9SF3, SNRPD2, MCM5, LTA4H, GLG1, TMED3, HSP90AB1, FAM120A, RPL30, EIF2S1, CNDP2, KPRP, PDCD6, IMMT, IPO5, DNAJC13, SUPT16H, CSRP1, RPS11, RPL34, SUN1, HSPA5, CORO1C, PALLD, FERMT3, LMAN2, UGGT1, IPO7, PHGDH, PGD, USP5, USP9X, PFKL, ANXA3, HP1BP3, SF3B1, PAICS, ANXA11, EMC1, FGG, PDS5B, NCKAP1, CTNNB1, HSPA4, NT5E, RPS3A, SRSF3, POLR2B, PFAS, PPP2R5D, PLCG2, GMPPA, RRBP1, TMED2, PSMD11, PSME1, ITGA6, CTNNA1, UBA3, PPIB, PFKP, ASL, UBE3A, PCK2, MYEF2, RPS13, SERBP1, COPB2, ENO1, IDH2, YWHAQ, RPS12, RPS9, NDUFS2, PLAA, SNX9, PLS3, MYL6, SERPINH1, CTNND1, PRPF6, CBFB, MAPK1, RPL10A, HADHB, DSTN, PSMD14, CCT2, EHD4, AP2A2, TOP1, TARS1, GALNT1, RPS16, MATR3, RPL6, PXDN, ATP6V1H, ALDH18A1, SLC25A20, FASN, ITPR3, SRP68, ILK, LCP1, ADH5, ACO2, DHX30, NAT10, PTBP1, TXNRD1, UPF1, RPS2, MTHFD1, SRI, CAVIN1, GNAI2, MTCH1, PDK3, ACTN1, FLOT2, PAFAH1B1, MSN, PSMC6, PSMD7, SNTB2, EHD1, THOC2, NUMA1, DHX15, GLYR1, NDRG1, RUVBL1, RPS23, PSMD13, ERAP1, DDX21, DDX39A, MCM2, GOT2, PGM1, CNOT1, SNX3, ELAVL1, PPP6C, SCFD1, PSMA3, RAP1GDS1, XPO7, PSMC4, EIF4B, XRN2, SACM1L, CLIC1, EIF3M, ETF1, STRAP, EIF4E, TUFM, RPSA, MYH10, RPL17, HNRNPU, RPS8, RPS7, TSN, DDX1, NOP58, BLVRB, COL12A1, TJP1, ILF2, SNU13, QDPR, RPL15, OGT, EIF2S2, ATP5F1B, NUCLEOLIN, SF3B3, PLEC, PDIA6, SFPQ, GTPBP4, MCU, SEC31A, USP4, HNRNPLL, SPCS3, CAPN1, ATP1A1, ANXA5, ANXA7, CLIC4, ISOC1, RCC2, RPS15A, VCL, ITGB4, PRPF19, TM9SF2, MVP, PGK1, PRPS1, LNPEP, RPL8, MTAP, RPS3, EIF3D, RPL37A, MAP1B, COPS5, SPTBN1, ATIC, ESYT2, KIF5B, PRPF8, DNM2, NSUN2, ACSL3, ITGAV, SPTAN1, ALDOC, DNAJA1, H1-5, ANK1, SRSF1, PFKM, GTF2I, AHCY, SPCS2, CARS1, PLOD3, HNRNPA3, PPP4C, AP2A1, RPS14, RTCB, GMPS, ETFA, SHMT2, COTL1, RPL18A, PSMD3, PPP6R3, RBPJ, CORO1A, CAND1, HIP1, PCNA, LAMB1, PSMB1, ARL3, GDI1, GART, PSMA6, USP10, NDUFS3, NEK7, CS, NONO, EIF3L, PGP, PRDX1, GAPDH, SHMT1, MTCH2, RUVBL2, LARP7, HSPH1, VPS26A, LRP1, LGALS3, AGO2, KHSRP, STAT1, DDX46, SMC1A, EIF3K, ANXA6, DDB1, CNN3, HNRNPUL2, CAPZB, CSK, RPS5, UBE2K, CKAP5, FUBP1, HNRNPF, TPI1, TALDO1, ANXA4, HDLBP, KDM1A, DDX5, ACAP2, SLC25A11, ALDH2, RPL3, MCM3, FBL, H4C1, AIFM1, RPS17, NIBAN2, ACACA, SRP72, TPP2, VDAC1, GCN1, RPL35, CCT4, LGALS1, PSMC1, SMU1, NAA15, CA2, LAP3, EEF1D, RACK1, SEC23B, ABHD16A, PRDX6, RHOG, MYH14, H1-0, XPNPEP1, LDHA, DARS1, RPS18, RAD21, CCDC6, ARHGDIA, PGAM1, SFN, MLEC, TWF1, DEPTOR, CPNE3, SNX6, EBNA1BP2, DHRS1, ATP2A2, GDI2, SAR1A, PURA, EIF5B, TMX3, UBE2L3, PDIA4, PARP1, TES, RBM14, PSMA5, ERO1A, DHX9, CCT5, ITPA, MTREX, ACTR2, SAFB, CCT7, DDOST, IPO9, SMARCA5, ILF3, ZFR, HDAC1, TUBA4A, CRABP1, ECPAS, FDPS, ARF4, UBA2, HSP90B1, HNRNPK, SEC22B, GAK, TLN1, ACOT7, RAC2, TLN2, VPS29, GFPT1, CAPRIN1, COPS4, CNN2, FARSB, PRDX5, PA2G4, DCTN1, HNRNPDL, ACAT2, RPL7, ACLY, VDAC3, AARS1, PTPN6, NFKB2, PSMD1, ERBB2, RAB7A, VCP, ACTR3, MTA2, BZW1, PUS7, AP2B1, STT3A, SSR4, HNRNPA2B1, HSPA4L, RPL27A, NOP2, MYOF, PTPN11, PPP2R1A, ACIN1, RPN2, TIPRL, NRDC, PHB2, RBM39, TNPO1, DRG1, CFL1, IDH1, PSMB4, FERMT2, EIF3A, PDHA1, HUWE1, HSP90AA1, TUBB8, SNX2, PRPSAP2, HSD17B4, RPL13, GOT1, WDR1, PSMC2, HK2, VAT1, LIMA1, ACADS, ESYT1, HADHA, RRM1, UMPS, GSR, TMPO, FLNC, PSMD6, SNRPD1, HNRNPM, PREP, PSMC3, ADSS2, TOMM70, RPL27, NSF, SEC24D, TNC, AP3D1, TXNDC12, OTUB1, RPL31, RARS1, ACADL, TUBB6, COL6A1, SEC23IP, RNPEP, SRP54, MAT2A, RPS6KA3, PUF60, RAN, RPL9, YWHAH, TRIM28, DAZAP1, HK1, ATP5F1A, FN1, GNB1, SNRNP200, CDC42, SNX1, SDHA, YWHAG, AMPD2, MDH2, PDCD6IP, SDHB, LETM1, DDX39B, RPS6, PPME1, SLK, PDS5A, CFAP20, PLRG1, SRPRB, UBR4, SND1, WARS1, GANAB, COPA, RPL23, SLC25A3, EIF3F, CCAR1, HNRNPAB, CAPN2, FBN1, PDIA3, RPL19, RPS19, TRA2B, DDX17, HECTD1, SYNCRIP, PPP1CA, KPNB1, NANS, CMPK1, TOMM40, CSDE1, HSPA9, HNRNPL
Column: 41467_2025_57767_MOESM13_ESM.xlsx-Figure_7d-Figure_7d_The_distribution_of_protein_enrichment_ratios_in_TyroID_labeling_of_Tumor_xenografts

Paper: PMC11910615 (part 3 of 4)
